Paper: PMC11621258
Source: Rummagene, which extracts columns of genes from supplementary tables. Genes are given as human symbols even where the study used another organism, and not in the table's order.

Column: 18_2024_5534_MOESM1_ESM.xlsx-Table_S3-Table_S3_Differentially_expressed_glycogenes_fold_change_1_5_and_P_value_0_05_in_transcriptome_analysis; 18_2024_5534_MOESM1_ESM.xlsx-Table_S3-Unnamed_317
Genes (273): CYTL1, UGT2B11, GALNT5, GLA, ENGASE, ALG10, MUC7, GALNTL6, A4GNT, MUC1, THSD7B, GLB1L, NEIL1, GALNT13, MUC2, SLC35C1, CHST14, CSPG5, PRKCSH, FBXO2, NCCRP1, PDIA3, CHST11, GYG2, HPSE, GLB1L3, ST6GALNAC6, GALNT2, PTX3, MUC6, ST3GAL3, CHST15, ADAMTS16, JAK3, NEU1, LYG1, GXYLT2, HAS3, BMPR1B, NEU3, DPY19L4, EXT2, SPON2, CHST4, HAS2, GALNT18, GALNT6, CHP1, FUT5, LEP, ST6GAL2, CSGALNACT1, MUC12, CMAS, POMK, DERL3, HPRT1, ST8SIA2, RAMP1, NCAN, ADAMTS14, NECAB2, UGT2A1, ADAMTS20, MANBA, B3GNT8, MAN2B1, POFUT1, CHST12, GAL3ST3, XYLT2, ADAMTS5, ACAN, PLOD1, ART4, CHST9, ADAMTS18, XYLT1, GALNT10, GMDS, UGGT1, IHH, GLT8D2, GANAB, MUC15, UGT3A1, THSD1, SULF1, ADAMTSL5, GCNT3, NEU4, ART5, ADAMTS7, GNPNAT1, CHST10, MGAT2, CSGALNACT2, B3GNT9, UGT1A7, EGFLAM, HS6ST2, SULF2, AATF, ADAMTS1, KL, NAGK, GNE, PHLDA1, MUC21, HIF1A, CCL19, VANGL2, TMEM59, DSE, EXTL2, AMFR, HEXB, LMAN2L, FUT9, GGTA1, SEMA5B, FOXL1, SBSPON, UGT2B15, ST6GALNAC1, B3GALT6, ADAMTSL3, PARP14, FUT8, AMY1A, HS3ST5, B4GALT4, NECAB1, ST3GAL4, ST8SIA5, GYS2, UGT2B10, XXYLT1, TRIM13, MMP12, GALNT9, B4GALNT1, HEXA, CHST13, SMPDL3B, MUC19, BMP2, ADAMTS9, NEU2, THBS2, B3GALT4, GALNT1, HS6ST3, B3GNT6, B4GALT2, HYAL4, ADAMTS3, LCT, NDST1, SLC39A8, SOAT1, LYG2, AGA, PYGM, GNPDA1, CHSY3, B3GALT5, MGAT5B, NPL, ADAMTS17, NUDT14, GCNT4, MUC17, FBXO6, ST8SIA4, ADAMTS8, CHST7, SERP2, GLT1D1, EDEM2, GAA, ALG3, PARP1, CHST8, SPOCK3, COL2A1, VCAN, UGT2B4, CHPF2, RENBP, ST3GAL2, NDNF, PARP10, BGN, CST3, LMAN1L, MUC5AC, CHPF, ENTPD5, CSPG4, TMTC2, PMM1, TREH, ABO, B3GAT3, COL11A1, PLOD3, GOLGA2, GALNT15, DPY19L1, MLEC, FUT3, MUC13, ALG1, GALNT7, FUT6, B3GNT4, POMGNT1, COLGALT2, PARP2, UGT8, EXTL3, RPN2, ADAMTSL1, ARSB, TYMP, GALNT12, CHSY1, ITM2A, ADAMTS12, DPY19L2, A4GALT, ADAMTSL4, C1GALT1, MUC5B, MUC20, CFP, AMY1B, TMEM106A, CD59, UMPS, RPN1, EXT1, POMT2, NEIL3, PORCN, ADAMTS6, GALNT16, MOGS, ST6GALNAC5, MGAM, ARFGAP1, FUT2, MUC3A, UGT3A2, BCAN, UGT2B17, PPAT, TUSC3, AMY2B, FUCA2, MAN1C1, ADAMTS2, ST8SIA6, PLOD2, UGT2B7, MUCL1, COLGALT1, THSD4, B3GNT3, B4GALNT2, SDF2L1, CHIT1

Column: 18_2024_5534_MOESM1_ESM.xlsx-Table_S7-Unnamed_3; 18_2024_5534_MOESM1_ESM.xlsx-Table_S7-Unnamed_7
Genes (137): KCND1, ARL14, INHA, KRTAP2-3, GPATCH3, MESD, FOS, ZDHHC18, SERPINB13, PTGS2, FXYD3, PPIF, GCSAM, ZNF233, BLCAP, SLC1A4, MAGT1, PPP1R15A, ZW10, ZNF699, FBXW10B, C11orf52, RAB26, TMC6, PRSS22, PCNX3, SGK1, GNE, OGFR, SULT2B1, TJP3, LRG1, ZNF273, WBP2, OAS2, IGF2BP3, DCBLD2, ZNF695, TINAGL1, CKMT1B, AOC3, GLMP, ZNF37A, CYP4F3, ZNF616, FOSB, CASP7, MMP24OS, AQP3, ZNF432, ZNF227, MYH3, GANAB, FGFBP1, CCN2, LCP1, PTAFR, AKAP5, CLIC3, RHOB, SNAPC1, ID1, ADAMTSL4, CDKN2AIP, JUN, ZNF527, ZNF721, FAM156A, DUSP1, MID1IP1, HES2, LOXL4, UQCC6, PALM2AKAP2, IL1B, CDKN1A, CAP2, ZNF765, CMYA5, ANXA2R, HYPK, OAS1, CDC50B, ITGB6, PANX2, MMP28, HABP4, SAMTOR, KCNH3, VSNL1, ZNF267, TRIM47, STARD4, IFIT2, MMP24, DHX58, GEM, TPM4, DMBT1, IFIT1, HCFC1R1, ZNF45, ZNF875, AOX1, SULT1A3, KRT81, NOLC1, DUSP8, RPN1, STX12, G3BP2, IL1RN, SERPINF1, OASL, ZNF222, FADS3, INHBA, CASTOR1, TAPBPL, IGFL1, CHD7, CCL5, EGR1, CDC25A, WNK4, ACTG1, FNBP1, ZNF750, GTPBP8, ZNF84, IFIT3, CIMAP1B, ZNF180, GLP2R, ZNF17, SAA1, PYGM
